Paper: PMC13516095
Gene lists read by software from the paper's tables and supplementary files (Rummagene). Names were converted to human gene symbols, whatever the organism studied; row order is not kept.

Column: v1.xml-Table_A1-Resistance_Level
Genes (5): HR, LIAS, MAP3K14, MTR, NR3C2
